Paper: PMC12730296
Gene lists read by software from the paper's tables and supplementary files (Rummagene). Names were converted to human gene symbols, whatever the organism studied; row order is not kept.

Column: biomedicines-13-03000.nxml-Table_1-Antibody
Genes (5): LAMC2, AQP1, CDH5, STAT3, MMP2
